Source: Rummagene, which extracts columns of genes from supplementary tables. Genes are given as human symbols even where the study used another organism, and not in the table's order.

Genes (17): RARB, E2F4, RXRA, CTCF, FOXA1, POLR2B, ISL1, POLR3D, POLR3A, RARA, ERAL1, FOXA2, HDAC3, HNF4A, SRC, EP300, CEBPB
Column: 13059_2017_1185_MOESM7_ESM.xlsx-Supp_Dataset_4-Supp_Dataset_4_Public_TF_datasets
Caption: (Fig. 3a; Additional file 5: Figure S2a; Additional file 6: Table S3; Additional file **7**)  Supplementary dataset 4. Accession codes and details of publically available transcription factor datasets used in this analysis. (XLSX 10 kb)

Paper: PMC5370462
